Source: Rummagene, which extracts columns of genes from supplementary tables. Genes are given as human symbols even where the study used another organism, and not in the table's order.

Genes (7): INO80 CHDH SMARCA2 CHD4 ARID1A SMARCC1 MCRS1
Column: ijms-27-00835.nxml-Table_1-Complex

Paper: PMC12841152
